Paper: PMC3094117
Source: Rummagene, which extracts columns of genes from supplementary tables. Genes are given as human symbols even where the study used another organism, and not in the table's order.

Column: emboj201164s1.doc-0-Subunit
Caption: Supplementary Data 1
Genes (12): POLR2A POLR2B POLR2C POLR2D POLR2E POLR2F POLR2G POLR2H POLR2I POLR2J POLR2K POLR2L
